Paper: PMC5402677
Gene lists read by software from the paper's tables and supplementary files (Rummagene). Names were converted to human gene symbols, whatever the organism studied; row order is not kept.

Column: 13100_2017_89_MOESM3_ESM.xlsx-InsertionPolymorphismCandidates-Nearest_Gene
Caption: The three polymorphisms that include both 5′ and **3**  Polymorphic AluS insertion candidates (n = 11). (XLSX 17 kb)
Genes (10): ATP5F1B, BTBD3, DTWD2, GOT1L1, KIF9, LYZL2, PAK1, PCDH7, PPIP5K1, SLC39A10
